Paper: PMC6428585
Gene lists read by software from the paper's tables and supplementary files (Rummagene). Names were converted to human gene symbols, whatever the organism studied; row order is not kept.

Column: elife-42424-supp3.xls-6_h_post_UV_epidermis-ILMN_Gene
Caption: Beadchips on UVR exposed and non-exposed epidermis of wild-type FVB mice at various time-points (**Supplementary file 3**)  Fold change of genes at various time-points post neonatal UVR.Significantly up or down regulated genes based on analysis of either whole epidermis or whole dermis gene expression using Illumina MouseWG-6 v2.0 Expression BeadChips. At least three mice (control), and three mice (+UV) were used for each time-point
Genes (1183): A3GALT2, ABCB9, ABCC4, ABCD3, ABCF2, ABHD14B, ABHD6, ABTB3, ACAA2, ACAD8, ACADM, ACADVL, ACBD4, ACP5, ACSM3, ADAMTS9, ADAP1, ADAR, ADCK1, ADCY7, ADD3, ADGRG2, ADGRL3, ADH1A, ADH7, ADI1, ADK, ADNP, ADPGK, ADPRHL1, ADRA2A, ADSS2, AEBP2, AEN, AFG1L, AGFG2, AIFM1, AIFM2, AK2, AKAP7, AKIRIN1, ALDH1A3, ALDH5A1, ALDOC, ALG11, ALG14, ALG9, ALKBH1, ALKBH3, ALOX5, AMIGO1, ANAPC2, ANGPT2, ANGPTL4, ANK3, ANKRA2, ANKRD12, ANKRD27, ANKRD37, ANKRD39, ANKZF1, ANO7, ANP32A, ANXA6, ANXA7, AP3B1, AP4E1, APBB1IP, APCDD1, APP, AQP3, AQP5, AQR, AREG, ARF6, ARFGAP3, ARHGDIG, ARHGEF18, ARHGEF6, ARMC6, ART4, ARTN, ARV1, ASB3, ASB7, ASCC1, ASCC3, ASIC1, ASNS, ATAD3A, ATE1, ATF4, ATG10, ATG2B, ATG5, ATG7, ATP10B, ATP13A1, ATP2C1, ATP5PB, ATP6V0A1, ATP9B, ATXN1, AUP1, AURKA, AVEN, AVPI1, B3GALNT2, BABAM2, BACH2, BAHD1, BAIAP2L1, BAIAP2L2, BBC3, BBS12, BBS9, BBX, BCAS3, BCKDHA, BCKDK, BCL3, BCL7C, BET1, BLCAP, BLOC1S2, BMPR1B, BNC2, BOK, BOP1, BRD2, BRIX1, BTBD3, BTBD9, BTK, BTRC, BUD23, CACNA1D, CAMK1, CAMK1D, CAMK2D, CAMKK1, CAMTA1, CAPRIN1, CASP9, CATSPERD, CBR1, CBR3, CBS, CCDC120, CCDC137, CCDC3, CCDC88C, CCL27, CCNC, CCNG1, CCT2, CCT6A, CCT7, CD3D, CD47, CD55, CD63, CD81, CDC25C, CDC40, CDC42EP3, CDC42EP5, CDCA4, CDH13, CDH3, CDK19, CDK20, CDK5RAP3, CDKAL1, CDKN3, CDON, CDR2, CDT1, CDYL, CEACAM5, CENPP, CEP83, CERS2, CERS6, CFAP20, CFDP1, CHCHD6, CHD1, CHD6, CHD9, CHDH, CHEK2, CHPF, CHST3, CKAP2, CLDND1, CLIC1, CLP1, CLPP, CLPTM1L, CLTA, CMC1, CNIH4, CNNM3, CNOT1, CNPY2, COA3, COL20A1, COL4A5, COL4A6, COMMD1, COP1, COPG2, CORO1A, COTL1, COX18, COX6B2, CPA2, CPEB3, CPN1, CPNE8, CPT1C, CPT2, CRY2, CRYZL1, CSF1R, CTDSP1, CTDSPL, CTNNBIP1, CTNNBL1, CTNND2, CTSD, CTSH, CXXC1, CYB5D1, CYCS, CYP2S1, CYTH2, DAB1, DAP3, DARS1, DBP, DCPS, DDIT4L, DDT, DDX17, DDX19A, DDX19B, DDX20, DDX23, DDX24, DDX46, DDX51, DEDD, DEFB114, DENND1A, DEPTOR, DGCR6, DHDDS, DHH, DHRS13, DHX33, DHX58, DIS3L2, DLG2, DMAC2L, DMXL1, DNAAF10, DNAJB13, DND1, DNTTIP1, DOCK10, DOCK11, DOCK4, DPEP2, DPH1, DPH2, DPPA5, DRC3, DRG1, DROSHA, DSC3, DTD1, DTX2, DUSP23, DUSP4, DUSP6, DUT, DYM, DYNC2H1, DYNC2LI1, DYNLL1, DYRK3, E2F6, E2F7, EBNA1BP2, EDEM2, EDN1, EEF1B2, EEF1D, EEF2K, EFNA5, EIF3A, EIF3C, EIF3D, EIF3I, EIF3K, EIF4A1, EIF4E, EIF6, EIPR1, ELAC2, ELF2, ELF5, ELL3, ELMO1, ELMO2, ELMO3, EMC3, EMG1, ENG, ENOX1, ENTPD7, EPGN, EPHA1, EPHB2, ERCC5, ERH, ERP44, ETV4, EXD2, EXOC4, EXOC6B, EXOSC6, EXT1, EXTL1, EXTL2, FADD, FAM110C, FAM117B, FAM131A, FANCC, FANCL, FARS2, FBXL17, FBXL8, FBXO31, FBXW2, FBXW5, FCF1, FCHSD1, FFAR2, FGF1, FGF13, FGFR2, FJX1, FKBP11, FKBP2, FLRT1, FMR1, FMR1NB, FNBP1, FOXN3, FPGS, FRAS1, FRYL, FTO, FTSJ3, FUNDC1, FURIN, FXN, FXR2, FYRD1, FZD10, GABPB1, GAL3ST1, GALNT1, GALNT10, GALNT11, GALNT3, GALNT6, GALT, GANAB, GAS6, GCH1, GDNF, GEMIN5, GFOD1, GGA2, GGH, GHR, GINS4, GJB1, GJB2, GJB4, GJB6, GLB1, GLDC, GNA14, GNAQ, GNG7, GNL2, GOLGB1, GORASP2, GPATCH4, GPHN, GPN2, GPR146, GPR160, GPR19, GPS1, GPT, GPT2, GRAMD2B, GRB7, GRHPR, GRINA, GRIP1, GRK5, GSPT2, GTF2A1, GTF3C4, GTSE1, H2AC7, H2AJ, H4C4, H6PD, HAGHL, HAPLN3, HDAC4, HEATR1, HEATR3, HEPH, HEXIM1, HIBADH, HIGD2A, HK1, HLCS, HMG20A, HMGCR, HMGCS2, HOMER1, HOXA2, HOXB6, HS3ST6, HSP90AA1, HSPA4, HSPA8, HSPBAP1, HTRA1, IDUA, IER2, IER5L, IFNLR1, IFRD2, IFT140, IFT172, IFT22, IFT52, IFT81, IFT88, IGF1R, IGF2BP1, IGSF3, IGSF9, IL10RB, IL15, IL17RB, IL1RAP, IL1RN, IL20RB, IL36A, IL36R, IL4R, IMMP2L, IMP4, INHBA, INPP5A, IPPK, IQCB1, IQGAP2, IRAK1, IRAK3, IRF6, IRF9, IRGQ, ITGA10, ITGAE, ITGB5, ITPR2, JAZF1, KAT2B, KCNC4, KCNH1, KCNJ4, KCTD10, KCTD15, KDM6B, KIAA1217, KIF13A, KIF13B, KIF16B, KIF1B, KIF1C, KIF3A, KIF3B, KIF4A, KLHDC4, KLHL11, KLHL8, KRT15, KRT6A, KRT6B, KRTDAP, KTI12, L3MBTL3, LAGE3, LAMA3, LAMB3, LAMC3, LANCL1, LARP4, LARS2, LCA5, LCE1F, LCE3A, LCE3B, LCE3C, LCMT1, LCN2, LCP1, LDAF1, LEFTY1, LEMD2, LETMD1, LGALS8, LGALS9, LLPH, LONP2, LONRF1, LONRF3, LOXL4, LPCAT2, LPO, LPP, LRBA, LRRC41, LRRC59, LSG1, LSM12, LSM2, LTB4R, LTBP1, LUC7L, LYAR, LYPD3, LYSMD4, MAD1L1, MAF1, MAGI1, MAK16, MAML2, MAN1C1, MAN2A1, MAOB, MAP2K5, MAP2K6, MAP3K7, MAP4K3, MAPKAP1, MAPRE2, MARCKSL1, MARK1, MAST4, MAT2A, MBD5, MBNL2, MBP, MCAM, MCCC2, MCEE, MCF2L, MCU, MDGA1, MEA1, MED1, MED30, MED7, MED8, MEOX1, METAP1, METTL9, MFN1, MGMT, MGP, MGST2, MICU2, MIF4GD, MIPEP, MLLT3, MMAB, MMP10, MMP11, MMP15, MMP3, MNAT1, MND1, MOCS3, MPPE1, MPZL2, MRPL17, MRPL20, MRPL23, MRPL44, MRPL48, MRPL52, MRPS18B, MRPS28, MRRF, MRTO4, MSI2, MSL2, MSRB2, MTA3, MTF1, MTHFD2, MTMR1, MTMR14, MYB, MYBBP1A, MYCBP2, MYCL, MYD88, MYH14, MYO5B, MYO9A, MYOF, MYOM3, NAA30, NABP1, NACC2, NAGK, NARS1, NCBP2, NCEH1, NCKAP1L, NCOA4, NDUFAF1, NDUFB9, NECTIN1, NEK1, NEU2, NFE2L3, NFIA, NFIC, NFU1, NFYC, NHEJ1, NHP2, NHSL1, NIN, NIP7, NIPA1, NIPBL, NIPSNAP3A, NKAIN2, NLE1, NLN, NME7, NOBOX, NOC2L, NOC3L, NOC4L, NOD1, NOL11, NOL6, NOL8, NOP14, NPAT, NPC1L1, NPPB, NPPC, NPTX2, NQO2, NRAS, NRF1, NSF, NSMAF, NSMCE2, NSMF, NT5DC2, NTNG1, NUAK1, NUP133, NUP155, NUP62, NUP85, NUTF2, NXF1, NXN, NXT1, ODC1, OGFRL1, OGT, OIP5, OSMR, OSTF1, OSTM1, OTUD4, OXCT1, P3H2, P4HB, PAK1, PAK1IP1, PALM, PAPOLG, PAPSS2, PARD3, PARL, PARN, PARP1, PARP8, PBX1, PBX3, PCBD2, PCBP3, PCDH1, PCDH7, PDCD5, PDE6D, PDGFB, PDK1, PDP1, PDSS2, PDZRN4, PELI2, PEX1, PFKFB4, PFKM, PFKP, PGAM1, PGAM5, PGRMC1, PGRMC2, PHAX, PHF2, PHGDH, PHLDA3, PHLPP1, PHYKPL, PIAS3, PIBF1, PIK3C3, PIK3R2, PIP4K2A, PIPOX, PJA1, PKIA, PKMYT1, PLA2G4E, PLCD4, PLEKHA5, PLEKHA6, PLEKHG2, PLEKHG4, PLEKHM2, PLPP2, PLPP6, PMAIP1, PNKD, POC1B, POLDIP3, POLR1B, POLR1C, POLR1E, POLR1F, POLR1H, POLR2A, POLR2D, POLR2L, POLR3H, POM121, POP1, POPDC3, PPAT, PPFIBP1, PPIB, PPID, PPIF, PPM1L, PPP1R15B, PPP2R5C, PPP2R5E, PPP3CA, PPRC1, PRDM1, PREB, PRF1, PRICKLE1, PRKAG2, PRKCB, PRKD2, PRKDC, PRMT2, PRPF3, PRPF38A, PRPF6, PRPSAP2, PRR18, PRR3, PSAP, PSMD12, PSMD7, PSME2, PTAR1, PTBP3, PTER, PTGES, PTPN1, PTPN12, PTPRK, PTPRM, PTPRN2, PTRH2, PUS10, PWP1, PWP2, PYCARD, PYCR2, PYGL, QTRT1, QTRT2, RAB11B, RAB27A, RAB34, RAB3D, RAB4A, RABGAP1, RACK1, RAD23A, RAD51D, RALGPS2, RAMP2, RAP2B, RAPGEF1, RARRES2, RARS2, RASA3, RASAL2, RASL11A, RBKS, RBM12, RBM14, RBM42, RBMS2, RBMS3, RCC1, RELA, RFX2, RGMB, RGS10, RGS12, RHBDD1, RHBDF2, RHBDL2, RHBDL3, RHOC, RIDA, RILP, RILPL1, RIOK1, RIOK3, RIPK3, RLIM, RNASEH2B, RNF125, RNF130, RNF167, RNF2, RNF41, ROCK1, RPF1, RPL26, RPL7L1, RPP38, RPRM, RPS15A, RPS19, RPS19BP1, RPS21, RPS24, RPS6KA4, RPS6KA5, RPTN, RRN3, RRP12, RRP15, RRP1B, RRP9, RRS1, RSF1, RSRC1, RTN1, RTN4RL1, S100A10, S100A14, S100A9, SAMD9L, SAP130, SARAF, SATB1, SBSN, SCAF11, SCAPER, SCGB1C1, SCIN, SCN1B, SCO1, SDCBP, SEC63, SEMA3B, SEMA4G, SEMA5A, SERGEF, SESN1, SET, SETD1A, SH2D5, SH3GL2, SH3KBP1, SIPA1L1, SIRT4, SLC10A7, SLC12A6, SLC15A4, SLC16A10, SLC19A1, SLC24A3, SLC25A12, SLC25A26, SLC25A38, SLC35A4, SLC35B2, SLC36A3, SLC39A7, SLC3A2, SLC44A2, SLC46A3, SLC5A8, SLC5A9, SLC67A1, SLC6A2, SLC6A4, SLC7A11, SLC7A4, SLC7A6OS, SLC9A9, SLCO2A1, SLCO3A1, SLPI, SMG5, SMG6, SMN1, SMOX, SMPD4, SMTNL2, SND1, SNU13, SNURF, SOCS5, SOCS6, SORD, SORL1, SOWAHB, SOX9, SPAST, SPECC1L, SPINK7, SPRR1A, SPRR1B, SPRR2B, SPRR2D, SPRR2E, SPRR2F, SPRR2G, SRA1, SRD5A1, SRFBP1, SRGAP3, SRPK2, SRR, SRRM2, SRRT, SRXN1, SSBP2, SSBP3, SSR2, ST3GAL2, STAC2, STARD10, STAU2, STC2, STIM1, STIM2, STK16, STK3, STRAP, STX4, STX8, SUCLG2, SUGCT, SUGT1, SULT4A1, SUN1, SUPT3H, SUPT6H, SUPV3L1, SVIL, SYN3, SYNE1, TAF12, TAF5L, TAF6, TAF9, TARS1, TAX1BP3, TBC1D2, TBC1D22B, TBC1D5, TBC1D7, TBP, TCF20, TCF23, TECR, TENM4, TGFBI, TGFBR3, TGIF1, TGM5, TGS1, THADA, TIAM1, TIMM10, TIMP1, TINAGL1, TLK2, TM4SF4, TMEM100, TMEM125, TMEM150A, TMEM170A, TMEM184A, TMEM50B, TMEM70, TMEM79, TMIGD1, TMPRSS4, TNFRSF10B, TNFRSF11A, TNFRSF19, TNK1, TNPO3, TOR1A, TPI1, TPK1, TPM2, TPPP, TRAF3, TRAF4, TRAF7, TRAT1, TREX1, TRIB1, TRIM11, TRIM29, TRIOBP, TRMT10C, TRMT6, TRPT1, TRPV5, TSN, TSPAN3, TSR1, TTC14, TTC27, TTC28, TTC3, TTC8, TTLL5, TTLL7, TTPAL, TUBA1C, TUBA8, TUBB2A, TUBB2B, TUG1, TWNK, TXNDC15, TXNDC5, TXNL4B, UBA1, UBAC1, UBE3A, UBE3D, UBFD1, UBR1, UCK1, UGP2, UMPS, UNC13B, UQCRB, USE1, USP10, USP20, USP39, UST, UTP14A, UTP15, UTP4, UVRAG, VANGL2, VDAC2, VEGFD, VGF, VPREB1, VPS13B, VPS41, VPS45, VPS8, VTI1A, VWA2, WAPL, WAS, WASHC3, WDR3, WDR7, WDR73, WDR74, WDR82, WNK2, WNT10B, WNT16, WNT4, WNT7A, WNT7B, WRN, WWC2, XDH, XPC, XPNPEP1, XPR1, XRCC2, YARS1, YBX3, YDJC, YIPF6, YTHDF2, YWHAB, YWHAG, YWHAQ, ZBTB7C, ZC3H14, ZC3H7A, ZCCHC9, ZDHHC13, ZEB1, ZER1, ZFP62, ZFP64, ZFTRAF1, ZGPAT, ZHX2, ZHX3, ZMPSTE24, ZMYND8, ZNF260, ZNHIT3, ZNHIT6, ZNRF1, ZRANB3, ZSWIM6, ZXDA, ZZZ3
